Paper: PMC11014671
Gene lists read by software from the paper's tables and supplementary files (Rummagene). Names were converted to human gene symbols, whatever the organism studied; row order is not kept.

Column: jci-134-161941-s063.xlsx-Fig_3F-Transcript_levels
Genes (7): ABCA2, ABCB11, ABCB5, ABCC3, ABCC4, ABCC5, ABCG2
